Paper: PMC10265985 (part 15 of 28)
Gene lists read by software from the paper's tables and supplementary files (Rummagene). Names were converted to human gene symbols, whatever the organism studied; row order is not kept.

Column: pnas.2300052120.sd03.xlsx-AstroII-GeneId
Caption: Dataset S03 (XLSX)  Click here for additional data file
Genes (1761): GPT2, RNF144A, HS6ST3, ZNF516, NOP58, CMSS1, MAPK8, GPC6, ALG14, MPHOSPH8, MTCH2, RAB31, OLA1, IDI1, KCNN3, GSTM2, ARRDC3, ACTB, RHPN2, GRIA2, OGA, FARP1, RTN4, MGA, MARCHF7, SLC36A4, COPA, THOC1, MAP3K5, ATR, CPQ, PRXL2A, NRP1, CRADD, ANKFN1, ITPKC, PHF10, SSBP1, ADAMTS1, RNF213, IFRD1, VAV3, RSRC1, FOSL2, SLC8B1, CCDC92, DOCK7, PPP1R15A, FSTL5, ERC1, EVA1C, KATNAL1, SAT1, THSD7A, ST13, CA8, CTNNA2, LRP4, GALNT13, SLC24A4, BCO1, MYO5C, RHOQ, DAB2IP, CCPG1, PHF3, RAD54L2, VAPA, TAB2, TP53BP2, PPFIA1, LIMK2, RTN1, SCG3, SNED1, LHFPL2, PDXK, MRTFA, MSH3, HERC4, MYORG, ZNF10, AKT3, RNF111, SETBP1, MAN2A1, ITFG1, WARS1, PCNX1, NSD3, YLPM1, CDKAL1, ANO5, SLC22A15, SORBS1, DSE, MAIP1, SEMA4A, ST7, NUDT5, FAM13A, TMTC2, LSMEM1, IARS1, SHF, DTNB, SLF2, DNAJB2, ZNF91, AR, TYW1, ARSJ, CCDC121, ACBD6, STK33, PFKFB3, B4GALT5, NOCT, MAGI2, SERPINI2, SMARCA2, PIGN, EMX2, SOX4, MAOB, YTHDC1, SLC16A2, IQCB1, RSRP1, CNTNAP1, KCTD16, CNKSR2, VPS13D, COMMD10, LHFPL6, SLC9A8, ASH1L, HGF, CHDH, SLC10A1, NHS, CHLSN, IFI16, HSPA4, URB1, ATE1, G0S2, DCAKD, DECR1, GOLM2, ITPRID2, HERC2, SIK3, PTMS, ATXN3, CEP112, KAZN, DNM3, NDUFAF6, SPIN1, SLC25A29, NMT1, HSP90AA1, CTDSPL, DAAM1, ERCC1, GFPT2, ZFP36L1, HIPK1, SANBR, FAM193B, BCAN, VWA8, PEBP1, OTUD7B, C1RL, TMC4, SLC14A1, HSPA1A, MCCC1, PRKCE, RUFY2, BID, PEG10, PUM1, SERPINA3, SMAD1, OAZ1, GASK1B, EIF2B3, ZKSCAN1, CDYL, SUSD4, DRC11, SMAP1, OAT, CHFR, LSAMP, BMPR1A, TUBB2B, RBM41, ZFAND5, TCEAL9, YTHDF1, WRN, ZNF148, ATP2B4, LUZP1, PRDX6, HNRNPDL, OPA1, KTN1, DPY19L3, CCT4, HMGCLL1, VAT1L, GIT2, EIF4ENIF1, GNAL, C3orf70, GATAD1, SAMD4A, ZFP30, PRR16, HFM1, TBL1X, PPP6R2, PPARA, SEC14L1, PSMG4, PHYHD1, NBAS, FADS2, MED27, CABIN1, MAP2, PLSCR1, RPS9, CPLANE1, PI4K2B, ACO2, PPIP5K2, LRRC3B, BCKDHB, PI4KA, NKRF, KIAA1328, ADAMTS17, HDX, SCGB2B2, KCTD3, CHST11, DHDH, EFNA5, PCSK5, ST6GALNAC6, BRINP3, DOCK1, DCAF5, NCOA6, NSRP1, RORB, ZBTB1, HPSE2, JARID2, SIPA1L1, TDRD3, EPB41L1, USP38, ALMS1, CCDC66, ANKFY1, PLSCR4, GREB1, CYLD, MTOR, ZNF586, GOLGA8B, THBS4, CNTN1, FGF1, DUSP16, SRSF4, AKAP10, LARGE1, KCND3, NR4A1, DDX50, MANBA, DNAJB4, EIF1, CHD9, KRCC1, PRPF38A, ZNF331, ENAH, PIR, SUPT3H, WLS, SARAF, NUP210L, ZFAND2A, WDPCP, ANKRD36C, KCTD7, TP53BP1, SYTL4, DNAAF9, TRIB1, FBXL4, STXBP5L, MCU, CFI, ZFYVE16, CRACD, PRPF40B, BCL6, GAB2, CNTN5, CD99, FAM20C, MATN2, BMPER, TXNIP, IL17RB, TANC2, PLPP1, TYW3, CACYBP, CDC14B, NAA16, SLC25A12, RFX4, NAA35, PWWP3A, POU2F2, SMS, PLCE1, NFIC, EPS15, NAMPT, MBNL1, IFITM3, NUDC, FNBP4, HDLBP, ZNF280D, ANO10, TENM4, PPCDC, TANK, STIP1, NHSL1, NPL, SEZ6L, CRYAB, BLTP1, C19orf12, GPI, EFNB2, CERT1, RYBP, METTL2B, INPP1, OSBPL1A, FBXO30, EGR1, A2ML1, CPNE8, UBE2E1, SLCO1C1, TPCN1, MAF, LRBA, ATN1, PKIA, UTRN, GALNT1, PDE7A, TBC1D1, TOM1L2, FOS, RETREG1, WDFY3, PNP, DNAJB6, ANTXR1, CCSER2, ENTREP2, ATP13A3, ABL2, ERCC6L2, USP48, ERGIC1, ALKBH5, PARP6, USF3, SRP14, MT1X, ACSBG2, RCAN2, HSPA1L, FERMT2, PCDH17, EXOC2, CAPS2, SIPA1L2, GABARAPL1, PHACTR4, ZFAND3, NFIB, HNRNPC, RNF13, PCLO, C1S, DPYSL2, EPC1, BRIP1, UMAD1, IPO7, COL21A1, SDC2, RNF10, AHSA1, DSCAML1, NIPSNAP2, ATXN10, CCNL2, GPHRB, NEBL, RGMA, PARG, OAF, CEBPD, FERMT3, PM20D2, ICE1, PEX2, TRIP11, CD83, AGAP1, PRDM5, SLC35F1, KMT5B, ENOX1, LIFR, NSD1, HIPK2, SMURF2, GNG7, PTPRZ1, SFSWAP, LMOD1, DOCK9, EPB41L3, CLK3, PGM1, JDP2, PNN, ALDOC, ZNF827, NCOA1, PAXBP1, IFI44, H3-3B, WASF2, MORF4L2, GPR75-ASB3, GRID2, METTL6, GARNL3, TSPYL2, EEF1G, SRBD1, PLVAP, RAD52, STRN3, PCBP1, BCAS3, MGAT4C, CEMIP2, PRRT2, HEATR5A, CHD1, GMPR, C1R, APP, MARCHF2, DERA, ARL5A, KCTD1, YWHAG, GLUD1, RPAP2, HSPA9, TIMM23B, KANSL1L, PHYHIPL, ATF3, SESN3, PEAK1, ZNF609, SLC25A13, ZC3H12C, PPP1R15B, IRAG1, RANGAP1, SLC35E3, KIF2A, TMEM178B, INPP5B, NRF1, DMTF1, CACNA2D3, FKBP5, HMGCS1, SHANK2, NLGN4Y, GALNT7, CRY1, RPRD2, FBXL14, MGST1, NTRK3, TLK2, NOL10, PPP3CB, NAALADL2, CEP170, FBXO11, NSD2, MAFF, ZSWIM6, TECR, SRRM1, UPP2, WNT5B, DNAI4, LRP1B, TAFA2, SCARB2, CRLF1, ELL2, MTSS2, EFTUD2, JAK2, ANKIB1, MASP1, FNBP1L, RYR3, ERRFI1, TARBP1, STXBP5, SCAPER, OTUD7A, PDE4D, CST3, MLH3, FKBP4, ERBIN, SUCLG2, SEM1, SAP30BP, ECE1, RFX7, CXCL2, FBXL17, TUBA1A, FLNA, DSEL, EIF1AX, RBAK-RBAKDN, NAV1, RYK, PKD2, PAPOLA, PPP1R3C, PER1, DIPK1A, TOP6BL, ARFGEF1, TRIM9, CCDC85A, PTPN13, FAM171B, SAMTOR, MARCHF3, UBC, MARCHF6, APTX, UIMC1, EPB41, DGKB, GPN1, RNF24, CAMK2D, COL4A2, TGFBR3, AUH, USP54, EXOC1, APBA2, OGT, MARCHF5, FOXO3, CLU, SLC5A3, ARMH1, TBCK, PITPNM2, ADAM32, TMCC1, LRRFIP2, RANBP2, DTWD2, TAPT1, CHORDC1, MICALL2, RABGAP1, WNK2, ANKRD6, SLC16A9, ALPK1, TAFA1, BANP, GCC2, ACSS3, CIRSR, FRMPD2, DCLK2, MYLK, ILDR2, BCL2L15, SLC25A43, SCUBE2, CCDC136, COLEC12, CYB5B, TNS2, LONRF3, SEMA5A, HIVEP2, SYT14, BIRC2, TRIM2, GASK1A, EXOSC10, SHROOM3, MAML3, VIM, PLA2G4C, BNC2, CADPS, CERS6, PLEKHA8, CHI3L1, MAP1LC3B2, AZIN1, KIAA1671, GLS, MED13L, DHRSX, UBE2H, C17orf67, CRIM1, SIK2, NUDT9, TRAF3, CCT5, SLC25A33, ADA2, CCN1, HSPA6, TECPR2, AGTPBP1, ZCCHC24, EIF2AK4, MALRD1, MOB3B, WDR49, AOPEP, MT3, SMARCAL1, ATP9B, UBE4B, DYM, XRCC4, WHRN, TCF7L1, INVS, EIF4E3, RASL12, BABAM2, APOE, RGL1, STK3, C3, MAP1B, CDH11, DDX46, CD44, CASK, XPO1, XRN1, CD63, SEPTIN7, ZNF652, CCT6A, PADI2, ECHDC2, IER2, SLC3A2, PRNP, SEL1L3, CSRNP3, SPTSSA, RNF122, CYP51A1, GALNT10, CMTM4, BDP1, PTCHD1, RALGPS1, RPS6KA2, LMBRD1, PIK3R3, NUDT3, EEF1A1, KIAA0825, GRIN2A, ZHX3, ZSWIM5, PMVK, ZNF326, HOPX, ATP5F1B, FAT1, DDR2, ANKRD28, NAA50, EZR, ZNF292, WAC, SFXN1, IGFBP7, FGD4, JAKMIP2, ANO4, MGLL, MTERF1, TBC1D22A, COL27A1, FOXP1, SPTBN4, MYO9A, SMARCC2, PLEKHA5, LMNTD1, LAMA4, ZNRF2, CPEB2, ALPL, PRDX1, GATM, FAM171A1, IFNGR2, LRRC8A, MFAP3, ACACB, CHST6, HSPA4L, MFAP3L, ACSBG1, MTHFD1L, XAF1, UBE2D2, VPS53, NKIRAS2, PHLPP1, ZFYVE28, MCC, HSPE1, SCFD2, HNMT, TTN, BOC, ITGB4, MIB1, NKAIN4, FER, JUND, CACHD1, SMIM20, CPAMD8, KIAA0319L, SEPTIN9, MBOAT7, SCMH1, AQP1, NEO1, SORT1, ROBO1, REV3L, DNAAF11, SYT17, NFAT5, FOSL1, FRMPD3, ZNF714, ELOVL5, IGDCC4, PER2, AHCTF1, KLF12, ITPKB, ANKRD36B, RIN2, HIF1A, KIF16B, ADAMTS9, CLINT1, PDE1C, MYRIP, ARMH3, HSPA8, ABCC9, WDSUB1, DENND4C, ATP2B2, DNAJC1, KCNMA1, RSU1, FAM107A, GRID1, COL5A3, HSPB1, ABLIM1, LPGAT1, LRRTM2, DOCK4, SBF2, PCED1B, PGAP1, MKLN1, STON2, STAT3, SLC13A3, STPG4, USP9Y, JMJD6, GPATCH8, TAOK3, FNBP1, PDE10A, ECPAS, PTAR1, PPP2R2B, ZNF423, SDCCAG8, BTBD1, TMEM123, SH3BGR, HERC1, SLC4A1AP, ANGPTL4, PCSK6, ANXA11, LARS1, DNAJA4, ALDH7A1, PPA2, GPBP1, ADCY2, CPEB4, CD38, AKAP13, RBM23, SELENOW, MAP4, ARSB, DLG2, NUCB1, TCP1, COP1, ARL8B, BBOX1, FADS1, PAN3, RBKS, HMBOX1, IRF2BP2, LDLR, LRRTM4, CDKL1, HDAC4, INO80, VPS13C, ARHGEF3, MYO18A, MRPS6, DHRS3, LDLRAD3, PDK4, PPP2R3C, NCAM1, CFAP47, SLC44A1, GALNT15, DOCK5, YEATS2, NPAS2, DLC1, ZNF160, NR4A2, TLE3, NLGN1, DUSP1, GABRG1, CTNNB1, RASSF4, TENT4B, HTT, PROX1, SOX2, PTK2, FRMD5, PPHLN1, SLC1A2, ANKRD27, SPAG1, DPP10, ZBTB7C, DGKG, ADHFE1, DNAJC7, ARB2A, ADGRV1, PRSS23, MRTFB, GNAS, ANKRD36, PARP9, WDR70, UBB, CCT8, DAAM2, PRKCQ, PIGL, BAIAP2, HBP1, BOD1L1, NPNT, DPY19L1, GABBR1, SEC24B, HSD17B12, LAMA2, RB1CC1, ZHX2, CTNNAL1, PCDH10, NFKB2, VTI1A, ZBTB11, HLCS, JUNB, CEBPB, HSPA1B, CLIC4, APC, NKAIN2, TSHZ1, PLCB4, ADAM23, JAKMIP1, AFF3, UACA, PLCG2, TTC7A, TBC1D5, EFR3A, DPYSL3, HS3ST3A1, MDN1, RIPK2, HDAC8, CLK1, DOP1A, LONP2, QKI, SLC38A2, TNRC6C, CPNE4, CHADL, MAPK4, LPIN1, RGS2, ARHGAP5, AP1S2, SH3GL2, TPST1, PIK3CA, DST, DENND5B, CALD1, BCL2, DPH6, PRKN, CD109, RELCH, CALM2, KLRD1, SENP7, CREM, ABI3BP, STK40, TRPC1, SUMF1, HSPB8, ASXL2, ZFHX4, ZNF721, SEPTIN11, TASOR2, ETV1, TSPAN5, LRRN1, ARID5B, LAMA1, CRISPLD1, SNORC, SYBU, FOSB, PHKB, SESTD1, EXOC4, ACSL3, GLI2, HIF3A, PIBF1, HNRNPA2B1, DNAJB1, SRSF11, OVCH1, ACTN1, CWC27, UBE3C, SCAF8, SLC9A9, GEM, ZNF708, TSHZ2, ZNF254, UBAC2, USP3, WBP2NL, KDM5A, PRRC2B, ELF2, PRPF3, TRAPPC9, TSC22D2, TLE1, SNAP23, PCNT, LUZP2, UGCG, MLLT10, GADD45B, NCOR1, IGFBP5, PPP3R1, CNIH3, MRPL18, ZEB2, CCAR1, KDM6B, KCNQ3, CNTNAP3B, MINK1, TMEM164, DHX15, LAP3, CCDC146, SCN1A, STXBP4, ZFAND6, STX8, MEST, SERPINE2, CAP2, LRRN3, TUT4, USP40, ZNF790, DGKD, UBE2R2, SMG6, B3GLCT, TUBGCP5, SPRY2, WWC1, PARN, LGI1, MKNK1, HNRNPU, CYCS, PHLDA1, CEP350, LRRFIP1, SLC25A31, CSRNP1, OSBPL3, TAF15, URI1, RBM33, RASSF8, WDR73, DYNC1H1, ZBED5, POLG2, DCUN1D4, KDM3A, ZNF346, HSP90AB1, ZNF197, PPP2R5C, IRAK1BP1, USPL1, PARD3B, SLC7A2, PUM3, SLTM, CEMIP, TBC1D23, RABGAP1L, UNC5D, FBN1, CALU, CDR2, RNF150, FGGY, LYVE1, USP33, MXD1, ANXA5, KCNQ5, KIF27, OSMR, MAP7D2, YAP1, LRFN5, CLEC16A, SRPK2, ANAPC5, CDHR3, WDR7, ZNF568, TSPYL4, GBF1, CAMK2B, ASCC1, IFI44L, CAT, AHDC1, MED12L, GNA14, ACYP2, ACTN2, LARP4, HERC3, CSGALNACT2, RAB21, HNF4G, LAMB4, GYG2, CFAP96, EMC3, PLXDC2, TCF4, RUVBL2, SERGEF, MYH9, SLC7A5, SIMC1, CKB, CENPV, SPMAP2L, C2orf69, TERF2IP, SSH2, RNF180, SKIC3, MID1, CARMIL1, FRA10AC1, CDH20, FNDC3A, LHX2, SCAF4, RNF169, IL17D, OGFRL1, GNG12, BCAR3, ZNF248, PIRT, METRN, SCG2, CCT2, TLCD4, GPHRA, AGBL4, NRIP1, UFSP2, MAN1C1, ZFP90, SNX3, ZNF274, SGIP1, PLOD2, TRPM3, SEMA4B, ETNK1, KLF7, BACE2, PPP2CA, AMOTL2, ADAM12, EPS8, RASSF10, KLHL25, CERS4, MAP4K3, ROCK1, AIG1, NFX1, STX18, RASGEF1A, MTA3, RAPGEF2, EPAS1, KIAA1755, JUN, FXR1, KNOP1, SUGT1, PPP2CB, INTS9, NFKBIA, GRAMD2B, LRMDA, CCDC14, PFKFB2, PHC3, ANKRD10, INSYN2B, DNAJC6, ADGRL3, RUFY1, UBE2D3, MTR, JAZF1, KLHDC1, PTGES3, DEDD2, SKIC8, NKTR, CHD8, ZNF717, TANC1, PRKD1, CCDC59, PRKCA, FTL, ICA1L, WIF1, MAP4K4, NFKB1, MYO5A, SEPSECS, E2F3, PPM1E, RPS6KC1, NIN, SYNPO2, TMEM117, CDK2AP1, RNF4, XKR6, PLOD1, LUC7L, SGMS2, HSPD1, CTH, XYLT1, IDH2, DOK5, NT5C2, MAP7, LRRC4C, AGFG2, TRIO, AP5M1, PNRC1, MAP2K3, EXOC6B, SQSTM1, PHACTR3, CPE, FNDC3B, BAZ2A, ST3GAL1, PPP1R12B, MAGI1, SLC23A2, IL6ST, LRRC23, DNAJA1, PRDM2, EPC2, AFDN, BRWD1, UBA2, MYO10, MACF1, GRM3, DAPK1, VPS13B, INSR, DYNC2I1, ADAM17, BBS2, FZD3, FAM193A, FTO, PIAS1, TRA2B, ITSN2, PDE6D, ZMAT1, KCNJ3, PPP3CA, LEPR, MEAK7, NRXN1, PNLDC1, RERE, RHBDD1, SEC14L2, IDH1, DNTTIP2, SPARCL1, PRMT2, LATS2, ASAP1, POGZ, DAP3, EGLN3, DYNLL1, AP4B1, TTC17, ULK4, TUBA4A, PARP14, ZNF345, ME3, PDE8B, ARHGEF10, SAMHD1, ATP1A2, ANKRD37, NUFIP2, MBD5, CEP78, STOX1, FEM1C, CTXND1, MYSM1, PATJ, GGNBP2, C2CD2, INTS10, FLOT1, GATAD2B, ZMYM4, MAPT, CPED1, NEB, UBE2W, CTNND2, PPFIA2, PRKX, PIP4K2A, LSM6, DPYD, FMR1, AHNAK, CCDC138, MTCH1, EZH1, VCAN, TLK1, NUDCD3, GIGYF2, FBXW4, TPT1, RUFY3, RGS6, NHLRC2, BCR, PRRC2C, FBXO42, R3HDM1, SLC7A11, MAST4, VPS35L, ZNF608, CCNH, PRELID2, PDZRN3, SLC39A6, KAT2B, ABHD3, TANGO6, CCDC13, SPOCK2, FAM162A, AP3B1, MFHAS1, ABCA3, AKAP6, GJC1, KLHL15, ARHGAP39, TNRC6B, GON4L, PSAP, TUBB4B, HOMER1, SLC30A9, RALGDS, CNTLN, CWF19L2, ZNF83, CRLS1, MCPH1, MYEF2, SMAD9, AKAP8L, PDE7B, EIF4A2, TRIM26, SRGAP1, HERC6, UGGT2, ATP2C1, PAM, FTH1, HIBCH, ANKRD12, PPP2R5E, NTM, NTRK2, PRICKLE2, PHYKPL, SLC25A37, LAMC1, TMTC1, SLC38A1, ABTB2, PRKRIP1, BMPR1B, TPD52L1, BARD1, PTPA, BTBD2, RBMX, FAF1, HSPH1, SREK1, FGFR1, TMEM47, EIF2S3, PARP8, ZRANB3, TMPRSS9, GCNA, HMGB1, OXR1, NBEAL1, PLEKHA2, PLEKHG1, SPART, P4HA2, CEP162, VPS54, SNX29, TEAD1, NR4A3, L3MBTL4, EIF5, FAM228B, SNCAIP, CREB5, NCEH1, TNKS, ITGA6, SPATA6, ARID1A, MIGA1, VPS45, SHISA5, ARHGAP10, PCCA, DYNC1I1, RFTN1, NOD1, GFAP, STIM2, ZNF438, ZZZ3, ATP9A, ABI1, FRY, MAP2K5, CHL1, NCOA7, PLCB1, EIF4E, LDLRAD4, BTBD9, IBTK, ANKRD26, SPIDR, CACNB2, MSI2, TOB1, SALL3, RAB30, MBNL2, TRIM22, GIPC2, ASCC3, TACC3, ST6GALNAC5, CUL4A, NRG2, ACTRT3, ZDHHC14, MOB4, VPS50, VPS8, BRINP2, SERPINH1, WDR48, IQGAP1, ITPR1, HSPA5, SIX4, SETD2, MEF2A, CCDC30, CAB39L, HSDL2, ZNF532, CASC3, CENATAC, AGT, LIMCH1, BPTF, NALCN, MON2, NSUN6, SDCBP, MOB1B, IRS1, ARMCX4, SUSD6, KSR2, STRIP1, DCLK1, RNF19A, BICRAL, EP400, CROCC, SRRM2, TEX14, ZSCAN5A, COG6, FMNL2, IER5, EFCAB6, MKNK2, PSME4, TSEN2, PTPRJ, SREBF1, SNAP91, GOLGB1, MAP4K5, PDLIM5, ST6GAL1, ZC3H13, CHD6, MCL1, ADGRB1, CACNA1C, TULP2, TTC7B, ANGPT1, RNMT, LYST, APBA1, NFASC, NUDT4, TNS1, ARHGAP26, TJP1, ANKDD1A, FAM161A, ARMH4, TAFA5, KITLG, ARMCX5-GPRASP2, SMOC1, DNAJC17, RCOR3, ZNF621, TMED10, ALDH1A1, RALGAPA1, ENTREP1, CRTC3, FANK1, KCND2, CRYBG3, PAQR3, ITGAV, MEIS2, SOD1, LIMS1, SH3RF1, CCDC91, ZNF334, PDE3A, TFDP2, GJA1, SLC18B1, TEX9, HILPDA, AP1G1, GRIP1, ZC3H11A, FAM168A, CDK13, ALDH1L1, MTM1, MAP3K14, EZH2, MSX1, HIPK3, CP, RBM28, KREMEN1, ZDHHC17, ALCAM, NR6A1, GABBR2, ADGRB3, ASAP3, HUNK, TMBIM1, SLC39A11, CHST9, GUCY1A1, GRIK2, PCBD2, SGK3, TET3, ACOT11, TFRC, ARFGEF2, PTPN22, NME7, RASGEF1B, ASPH, GNA12, IMMP2L, BAG3, TENT2, SPRED2, ZNF37A, NOL4, HGSNAT, APOL6, CNN3, PTH1R, DGLUCY, WSB1, SPTBN1, CNTNAP3, CALN1, FNIP1, BAMBI, PRPF6, NFIL3, WWOX, SLCO3A1, ADAMTSL3, SMC5, NFIA, GALNT16, FGF14, ZNF544, AKAP9, PIP5K1A, TENT5A, PCDH9, STIM1, CRPPA, CADM2, ZNF701, RBM26, ARHGEF17, TPR, ZNF24, IRS2, EPS8L2, CSNK1A1, TCIM, PCM1, OSBPL11, STK17A, S100A1, RAB11FIP3, P4HA1, ZRANB2, F3, ZNF782, FABP7, ELOVL6, SETX, UVRAG, INTU, COL18A1, NMD3, PRR14L, WFDC1, ULK2, SOX9, ARHGEF6, ZNF839, FCHSD2, CGAS, ZIC1, CEP192, UPF3A, FBXL13, PTPN9, ARMC9

Column: pnas.2300052120.sd03.xlsx-Endo-GeneId; pnas.2300052120.sd09.xlsx-Endo-GeneId
Caption: Dataset S03 (XLSX)  Click here for additional data file
Genes (203): RANBP17, JCAD, SESN3, TNS1, RPS6KA3, NOP58, MYRIP, PIK3CB, DHRSX, EPSTI1, MRPS6, NUFIP2, ABHD3, CACYBP, ZC3HAV1, IFI44, ARMC8, MLKL, CRIM1, VWF, AFF1, HSPE1, NBEA, RBM26, PON2, HNRNPA2B1, SULT1B1, HSPA1B, SERPINH1, MTERF1, DNAJB4, MOB4, FUS, OPA3, SERINC5, FAM107B, UBAC2, LRMDA, FGD5, STIP1, TACC1, TSHZ1, NPIPB4, HSPA1A, NR3C2, CP, SMAD7, ELOVL5, DYNC2I1, ATP7B, KIAA1671, HIBCH, FKBP4, SUMF1, CLIC2, DAP, CHIC2, IBTK, LIMS2, SLC5A3, HAUS2, GCNA, PDE10A, ETFA, MRPL18, PNLDC1, ZNF609, ANO2, KIAA1328, HSPB1, CCSER2, QKI, NBAS, APP, SKI, MSN, RHOJ, HILPDA, SUCLG2, SNAP23, EXD3, HSPA4L, PALM2AKAP2, SMAD6, RHOBTB1, TANC1, SLCO2B1, MRRF, TAF15, SMYD3, SCMH1, SORT1, HSPH1, INTS8, PHKB, GNAS, MNAT1, FKBP5, ATP5F1B, PALMD, MEF2A, SULF2, HERC2, IFI44L, ELOVL7, KLC1, KTN1, SUGT1, EML1, DNAJB1, HEG1, HIF3A, ZNF83, ACSL5, OSBPL3, PKD2, PTGES3, PRKN, SCAPER, HSP90AB1, DDX3Y, SLC2A1, MYEF2, MIB1, HSPA8, ARFGEF2, DEPP1, IL4R, CWF19L2, GIT2, HSPA6, AHCTF1, ZHX3, DNAJA4, BAG3, RABGAP1L, EPS15, PECAM1, FBXW10B, HSPD1, PPP3CC, SLC38A2, SLC6A6, PRDM16, ZBTB16, XAF1, IMMP1L, FAM219A, KDM3A, EEFSEC, HSP90AA1, ATP10A, NHLRC2, CFAP96, CLASP2, FXR1, RAD51B, GPBP1, PLEKHG1, PPIP5K2, RCOR3, ST13, HNRNPU, SCLT1, USP25, SHPRH, PARD3B, DDHD2, ABCD3, MBNL1, VGLL4, PPP1R15A, BBS9, EIF5, IFI16, PTPRG, CCNY, DNAAF9, PDZD2, RPS6KA2, ITFG1, CPQ, SPAAR, CHORDC1, TNFRSF6B, SNX29, SASH1, SOD2, SLC25A13, SDCBP, TRPC1, ADGRL3, MX1, R3HDM2, LEF1, CCDC3, DNAJB6, DNAJA1, SPATS2L, TRAPPC9, GIPC2, HMGB1, THSD4

Column: pnas.2300052120.sd03.xlsx-InhPVALBI-GeneId; pnas.2300052120.sd09.xlsx-Inh-PVALB_I-GeneId
Caption: Dataset S03 (XLSX)  Click here for additional data file
Genes (550): GALNT1, SGSM1, ST13, NPHP1, VPS37B, KCNQ3, CHORDC1, KSR2, LRFN5, MXI1, CDIN1, SELENOW, RBMS3, KIAA0408, HERC1, HSPA1B, PIP5K1B, GRIN2B, ABLIM2, YWHAB, MAP2K4, SLIT2, DISC1, VPS13D, CELF5, PRDM2, XYLT1, DMTF1, DLC1, ANKFN1, PRICKLE2, BABAM2, CNTNAP3B, MPP7, TAFA2, TRMT11, GRIK2, SH3RF3, PRMT7, RPS6KA5, GABRB1, SORCS1, PITPNC1, CYFIP2, DYNC1I1, SLC25A12, RPS6KA2, PPIP5K1, CCDC92, JAM3, OSTN, CALM1, SLC5A3, HNRNPA2B1, SNRPN, CPLANE1, TCAIM, STXBP5L, COX16, HIBCH, MRTFB, OXR1, ARFGEF2, UBE2W, METTL25, ITPR1, RFX7, TMEM221, FERMT3, ATP2C1, CNTNAP5, HMGCLL1, ADCY8, BEX1, PTCHD4, PRKG1, SCN3B, HSPA4, CNTNAP3, SLC24A2, ARL15, SPRED1, AR, NCALD, ASIC2, FBXL14, MOB4, KIAA1217, GMFG, HERC2, TTLL7, HSPH1, SRGAP3, MTCH1, PPP3R1, FRY, RIMS1, MTCL3, CDH2, TSPYL1, USF3, CSMD1, EEF2K, SLC22A17, KCNJ6, ELAVL4, WDR19, MRTFA, NGRN, CEP192, MYRFL, ESYT2, CSGALNACT1, RAPGEF4, FAM110B, MIF, ME3, NKTR, PRNP, DIPK2A, AGBL4, CCNI, HIVEP3, ANK2, KLHL32, HNRNPU, GNAO1, LDLRAD4, FAM135B, PKD2, TMEM132B, NUCB1, SBF2, OPCML, PLCE1, TTC21B, GIPC2, UBE2D3, CALM2, ANKDD1B, LRBA, FBXL17, ELAPOR2, ANP32A, SYTL2, DENND2A, CACNA1G, GRIN2A, SLC35F4, CLU, HSPB1, FMR1, POLR1C, DERA, ABCA10, RUNDC3B, NEK11, CLMP, CDK14, CLMN, HSP90AB1, SLC7A5, SUGT1, DNAJA4, HSP90AA1, XPO1, NALCN, GFM2, NRCAM, MAP1LC3A, MTERF1, OLFM2, ATP2B2, LIMK2, SYT1, TAFA5, WDR26, UNC5D, CACNG8, BEX3, PLPPR5, ANKRD26, SNAP25, BID, APP, CACNA1D, DNAAF9, HSPD1, FAM78B, TIMP2, SETD5, CAMK2N1, RNF185, TMEM178B, TPT1, SPIDR, MAGI1, MEF2C, PTPRN2, TFDP2, INPP4A, SANBR, RNF175, TSHR, RBFOX3, STIP1, TULP4, RBFOX1, GABBR2, KHDRBS2, KIAA0319, SLC6A1, TRPC4, ENTPD3, TIMM23B, AIG1, ATP6V0C, LY6H, CAP2, ITPRID2, PAPOLA, MITF, LRRTM4, RPAP2, TBC1D4, ADK, TBC1D5, DNAJA1, SET, CRPPA, YWHAZ, TBPL1, EFNA5, TTC17, NRSN1, DNAJB6, LINC02210-CRHR1, ATP8A2, SUPT3H, PPARG, RAPGEF5, TASOR2, GDPD1, MEPE, CMYA5, KIF16B, KCNMB2, TTC28, MCF2L2, USPL1, MYO16, DOP1A, FRMD4A, FAR2, MROH1, SCG2, ANKRD11, SEC62, UBC, TCF20, RPTOR, APPL2, CXCL13, LRRC8D, RAP1GDS1, ST7, GABRG3, CACNA1C, CYP39A1, ITSN2, UBE2F, KTN1, PLEKHA3, PTPN13, SLC16A10, ANO5, BBS9, PAM, SNAP23, CALY, CNTN1, KAT6B, ZDHHC11B, VSTM2A, CERT1, MTR, TLCD4, SPARCL1, ECM1, PCDH7, CCNG2, GPX4, CLEC16A, GLCCI1, FBXO22, LUC7L2, ERBB4, PLEKHA5, LDB2, RNF130, ANO4, PACSIN1, SFPQ, GNB1, INPP4B, PHF21B, HUNK, DPP10, RARB, MYO1B, TLE5, SST, UBB, SOX5, PTPRD, PHF14, DYNC2I1, STAT4, CACYBP, CNTN5, ABCA5, CBX6, TASOR, EHBP1, COBLL1, C2CD5, CHSY3, POLR2J3, TARBP1, ELOVL5, SLC16A7, CHST15, NAV3, ATR, HIP1, AMN1, CCDC81, RGS5, SERPINI1, AHCTF1, VAMP2, PIK3CA, NAA50, EPHA7, SPRY4, PHACTR1, PLEKHA6, MMP16, FXYD6, YWHAG, CAMTA1, STXBP5, HSPA6, SCMH1, BCL2, SPATA7, POU2F2, BAG3, WDPCP, RALGPS1, PHF8, SYP, ICA1, ZNF782, SLC22A23, TSPAN7, CKB, SGK1, BSCL2, IQGAP2, SAMD5, LRRC4C, CFAP46, ETV5, PLCB1, NUFIP2, TMC4, KCNJ3, ATRNL1, TMEM151B, ADARB1, BMS1, PPFIA2, PKNOX2, DEPTOR, RERE, KLHL29, GPHN, HUS1, MAP7, RYBP, MND1, HSPA12A, UNC80, SLC44A5, SLC49A4, ENOX1, ACTR3C, NEK1, HSPA4L, ARMCX5-GPRASP2, SCAPER, AP2B1, LINC02798, MAP2, SLAIN1, PTGES3, KCNQ5, MARCHF1, WSB1, SNAP91, VWA8, HNRNPK, ADAM23, PDE3B, MACROD2, SPAG16, RAB3IP, ANKRD55, JAKMIP1, DTNA, NKRF, PRR16, RYR2, CNTN4, SEPTIN11, SGCD, AOPEP, GPR75-ASB3, TRA2B, SMYD3, CTNNB1, TUBA1A, ABCB1, PPP2R2B, CALM3, TCIM, NLGN4Y, ASTN2, ST3GAL3, RAI1, HSPE1, SCUBE2, ZNF536, PRELID2, BMERB1, TENT4B, RESF1, SPOPL, THSD7A, GNAS, ETFDH, CCDC144A, AHSA1, KIAA1328, STARD9, PCCA, FXR1, DLGAP2, MEIKIN, PLD5, MIB1, GAPDH, MICAL3, HECW1, RPL37A, RNPC3, ZFPM2, RAB3B, SLC36A4, SLC26A4, PGAP1, KCTD16, TNRC6A, RELCH, EPHA6, C9orf78, NFAT5, KDM5A, ILRUN, MORF4L2, FKBP8, TPST2, GALNT8, GAS2, PDE10A, SLC60A2, GAREM1, SNX14, DIPK1A, SRP19, GRID1, CNTN3, NCOA2, RBAK-RBAKDN, FSTL4, SAMTOR, SYN2, TP53BP1, PKP4, TENM2, PPP1R21, AHNAK, NOP58, SMAD1, SRRM2, LIMA1, PLPPR1, SLC35F3, ANKS1B, SLC1A2, MRPS6, SH3GL3, SNCB, SEZ6L2, CWF19L2, CDR2, HSPA1A, H3-3B, MORC4, SPRED2, KCNAB1, TRPC1, BEND4, NQO2, KIFAP3, SIAH3, SUMF1, UBAC2, UGGT2, ZNF721, ODF2L, SLC4A5, SIDT1, UNC5C, AGAP3, TAFA4, RGS7, CRACD, HMGB1, CACNA1B, SEPTIN6, RPS28, UBE3A, SHC3, RORA, FGF14, SEPTIN7, FRMPD4, DNAJB1

Column: pnas.2300052120.sd03.xlsx-InhPVALBII-GeneId; pnas.2300052120.sd09.xlsx-Inh-PVALB_II-GeneId
Caption: Dataset S03 (XLSX)  Click here for additional data file
Genes (40): MRTFB, MRTFA, TUG1, VSTM2A, POLR2J3, VGF, SEPTIN11, ITPRID2, GPR75-ASB3, RBFOX1, PCSK1, TASOR2, LGI2, TPTEP2-CSNK1E, RBMS3, DOP1A, AOPEP, MTSS2, ATP6V0C, FMR1, SYN2, BMERB1, PPP3R1, SHC3, TLE5, KIAA0408, TAFA2, TAFA5, PLCG2, LRATD1, FGF14, ASTN2, SEMA5A, RELCH, DIPK1A, UBAC2, PALM2AKAP2, TAFA4, SEPTIN7, WSB1

Column: pnas.2300052120.sd03.xlsx-InhSST-GeneId
Caption: Dataset S03 (XLSX)  Click here for additional data file
Genes (582): PPP4R4, MRTFB, LRBA, SLC9A9, OPCML, UBE4B, KANTR, NETO1, ITGAV, FOS, PDE4DIP, NOS1AP, PPP3R1, ADK, GRM5, OLFM2, POU2F2, TSHZ1, RGS17, SESN3, PARD3, HSP90AB1, DOP1A, SLC16A7, SLC25A12, BICC1, UBE2E3, EXOSC10, GLCCI1, SYTL5, KTN1, CCT4, MARCKS, TXNDC16, OSBPL1A, CDR2, ZBTB20, ANK2, KIAA0408, FAM135B, CSMD1, CCDC59, UNC80, NKRF, DOK5, CEP295, TMEFF1, ALCAM, SLC5A3, ASTN2, ADCY8, KSR2, NPAS3, NSMCE2, AGBL4, ANKRD26, HMGB1, FXR1, ENOX1, FXYD6, MORF4L2, CKAP5, MED12L, HSPB1, RFX7, PAPOLA, HSPA6, CCDC88A, PHF8, NFIB, DERA, ZHX2, FLT3, NUFIP2, ARHGAP28, ZNF254, TSGA10, CCDC81, SGSM1, SRRM2, NEK1, SLC36A4, HECW1, EGF, CHIC2, CHORDC1, SLC24A2, ZMAT4, ENOX2, SLC1A2, NRIP1, DHDH, TAFA5, PLEKHA6, SVIL, UNC5D, EPB41L4A, ASIC2, HIBADH, PTCHD4, SNAP91, MIF, TET3, PRKCE, PIBF1, PALM2AKAP2, VWA8, AIG1, ZFP90, ARF1, LUC7L2, CHST15, UBB, SHC3, SH3BGRL, C2CD5, MPHOSPH8, TRHDE, IDS, PRNP, HSPA4L, HSP90AA1, RBFOX3, SYT14, LDLRAD4, USP25, ENTPD3, PAM, ELOVL5, TBC1D5, RNF175, DSEL, VPS13D, MAGI2, LHFPL3, VWC2, ZIM2, BEX3, TMEM221, ABCA10, RPS6KA2, CACNA1D, CRY1, SORCS1, RYBP, ARSB, SPIDR, RPL37A, DPP6, IGSF9B, GARNL3, SGCD, SLC4A10, CTDSPL, SPARCL1, RPAP2, ZHX3, PTGES3, HERC3, LUZP2, HTR1E, LY6H, APBB2, SYT1, RFC3, YPEL1, AGAP3, KIAA1328, FAM222B, DPH6, SLIT2, SCN9A, LINC02798, RERE, MORC4, PTPRN2, SSBP2, PLCG2, SOX5, TFDP2, RPL41, FAT1, HSPD1, UBE2D3, FGFR1, TASOR, NUP93, GOLM2, PNLDC1, CERS6, FKBP4, EHBP1, PGAP1, MAN1A1, ZNF133, EYA4, SYNE1, RAI1, LINGO2, CCNG2, METTL6, TSPAN7, CST3, CACNA1B, NALCN, FRMD4A, ATP1A3, ARHGAP10, UBE2F, ZNF782, PCDH15, OXR1, ALMS1, CCDC30, DCC, APPL2, CDK14, NLGN4Y, MICAL3, HUNK, HDAC9, SLC7A11, DCAF7, DNAJB1, TBPL1, L3MBTL4, BEND4, SLC7A5, SRSF11, ANKRD55, DLGAP1, PTPRJ, IRAK1BP1, SLC4A5, ODF2L, LRRC37A3, GABRB1, TENT4B, B4GALT5, MEF2C, GALNT18, BRINP3, TAFA2, MYRIP, PACRG, CNTN1, MTCH1, MIB1, ITGA8, PDXDC1, TNRC6B, TMEM178B, SEZ6L2, APTX, CMYA5, GABRG3, PLCL1, AOPEP, PDE10A, SPRED2, RAB3IP, AHSA1, SEPTIN6, HSPA8, CRYAB, ANKRD18B, GNAQ, RBAK-RBAKDN, TRA2B, COG6, SCUBE2, NME7, FGF14, KIDINS220, MAP7, CDH18, MEIKIN, GPHRB, HS3ST5, CWF19L2, NPIPB5, ZNF638, RAPGEF6, ITPR1, ST13, MRPS28, FRY, SH3RF3, ABHD3, HYDIN, CNTNAP5, TBC1D32, TEAD1, PARP8, NBL1, TLCD4, MOB4, BLTP1, RELCH, KCNJ6, TRPC1, GALNT13, OSBPL3, NMD3, GALNTL6, RESF1, ITPRID2, SERPINE2, DNM3, NFIA, GLCE, FAAH2, ARHGAP18, ETV5, BMERB1, SEPTIN7, ABCB1, SPHKAP, SH3YL1, SMYD3, SRGAP1, NCOA2, LRRIQ1, MAPK10, GIPC2, ATP1B3, ATXN10, ARHGAP20, LRRTM4, RCAN1, TYW3, MAP2K4, RAB3B, CLVS1, HSPA1B, JAKMIP2, PNPLA7, ATP5F1B, SELENOW, HDAC4, STK32B, BCLAF1, SCMH1, FMN1, RUFY2, ATP2C1, ZNF248, REPS2, PKD2, RBMS3, LRP8, SH3GL3, KLHL29, KCTD8, BCL2, PKNOX2, CFAP46, DIPK2A, CLMP, DOCK10, PRUNE2, PIP5K1B, ITPR2, BDP1, LIMK2, UBC, STAT4, TMEM132C, SIMC1, AMOTL1, ANKRD30BL, BID, PARM1, MTR, RUNDC3B, DCAF5, HMGCLL1, KIF26B, PRKG1, CD81, GABRA2, XYLT1, CALB1, USP48, KCNB2, MCC, POLR2J3, PLPPR5, SIDT1, DNAJB6, MAN2A1, PTK7, CDH10, DNAJA4, SST, KHDRBS3, WWOX, MYO6, FMR1, CNTRL, PITPNC1, DIPK1A, SUMF1, SPOPL, NEXMIF, SNX3, TRPC6, PCSK2, MAML2, RYR2, HERC1, MAPRE2, N4BP2, CACYBP, USPL1, CAP2, CD2AP, ANKRD36, TASOR2, CRB1, BPTF, AHNAK, APP, DIP2B, PCSK5, TPST2, NLGN1, CCDC171, NGRN, CALM2, SMAD1, HSPE1, MICU2, BABAM2, CERT1, ST7, EIF4G3, VPS13C, JAKMIP1, CRPPA, PDE8B, PTPRK, HSPA4, GRIK2, HNRNPA2B1, CRACD, HUS1, PLCH1, CORT, SEPTIN11, ATP6V0C, ACTB, ST6GALNAC6, DYNC2H1, CACNA2D1, ANKS1B, KCND2, DNHD1, HSPA9, ANP32A, SKIC3, ZNF721, PWWP3A, UBE2W, TCP1, ZDHHC11B, RORA, HIBCH, SNAP23, STAU2, NCALD, BACH1, TLE5, WDR59, MRTFA, ZEB2, XKR4, WNT2B, SFPQ, AGFG1, GPBP1, KAT6A, THY1, ST3GAL3, SFMBT1, PTGDS, CNTN3, PTGER3, DYNC2I1, MCTP1, GABRB3, NOP58, IQCJ-SCHIP1, RNPC3, RNF185, SPAG16, CEP112, CACNA1E, ANO4, KCTD16, SEMA4D, ZNF292, YWHAG, MON2, OPA1, B3GLCT, HSPH1, RNF130, SCLT1, SLC49A4, GNAL, CAB39, CAMK2N2, SRP19, CDH9, VGF, ZBTB16, TMC4, EPHB6, LRRC28, WDR70, GRM7, STXBP5, ATP2B2, OCA2, TUT4, NAA50, VSTM2A, SENP7, AKAP9, STXBP5L, CDH2, FAR2, APOE, KIAA1217, MRPS6, ABTB2, GPR75-ASB3, TIMM23B, CCSER2, ASB3, COPA, DNAJA1, MYRFL, WDR19, TAC1, ESRRG, SHPRH, FRMPD4, CASP8AP2, MAP2, STARD9, HSPA1A, FBXL14, FNDC3B, CEP192, MARCHF1, MLH3, GOLGA4, PCM1, INSYN2B, KCNAB1, HERC2, ZNF780B, SNTG1, PLCB4, NKTR, NBEA, SCAPER, SLC1A3, CPLANE1, STIP1, SERINC5, RPS15, GFPT2, LINC02210-CRHR1, POLR1C, DYNC1I1, HNRNPU, TNRC6A, PAWR, CTNND1

Column: pnas.2300052120.sd03.xlsx-InhSV2CI-GeneId; pnas.2300052120.sd09.xlsx-Inh-SV2C_I-GeneId
Caption: Dataset S03 (XLSX)  Click here for additional data file
Genes (569): WWOX, BCKDHB, NUFIP2, UBE2H, MT3, LHFPL3, HERC4, PLCL2, GIPC2, ARHGAP31, ZNF609, LYPD5, ATP6V1G1, TTC28, KCNAB1, ASTN2, SUPT3H, PPFIBP1, ZNF83, BMERB1, EEF1G, TAFA5, CALM1, HSPB8, RAI1, MAP1A, SCAPER, SESN3, SAMTOR, CYP39A1, RTN1, LRRN2, SLC24A2, ANKRD26, CCDC171, BEX3, LRRC8B, ADK, RPL37A, MAP2K4, FKBP4, OSBPL3, PNPLA7, PLCXD3, HSPA4L, FIP1L1, NR3C2, CHLSN, WWP1, ATP5F1B, AGAP3, GPHN, WDR19, DPYSL2, TFDP2, ATP6V0C, IER5, WDPCP, CERT1, RERG, OMG, MICU2, ATP8A2, TRIM2, BAG3, DGKD, MTR, DSTN, HSPA4, NOL7, EFEMP1, SCUBE2, ARMCX5-GPRASP2, SFPQ, MYO16, RPS6KA6, RO60, UBC, CDIN1, APP, ZDHHC11B, NALF1, SUGT1, PKNOX2, DPH6, ATXN10, PPP2R2C, MARCHF1, BACE2, CKB, DIPK1A, GFM2, PAPOLA, CDR2, CALM2, PRKN, EIF4G3, EDRF1, DYNC1I1, TNFSF13B, NRIP1, CACYBP, CWF19L2, GABRB3, FBXL14, IMMP2L, PRNP, ITGB5, SYN2, TET2, MSH4, ADAM32, MMP16, NUDC, FGFR1, BEX1, IBTK, RSRC1, ENTPD3, BTBD9, PLPP1, UBB, KIF1A, PCBP3, TCEAL9, CLIP4, DYM, MCU, PUM3, RORA, ABHD3, SELENOW, DNAJA4, NR2F2, ANKRD11, RNF13, PTCHD4, RPL28, PID1, NRG1, PEG3, SEPTIN11, SLC25A12, MRTFA, PDE8B, YWHAG, XPO1, HSPA1A, UBE2W, SEZ6L2, PAN3, BEND4, OLFM2, FAT1, C2CD5, HSD17B12, TPT1, TLCD4, MTMR1, PLCB1, ADCY7, DOP1A, KDM5A, PRLR, SHROOM3, CNTN1, KHDRBS1, ZNF721, GPHRA, TPTEP2-CSNK1E, IGSF11, ANKRD30BL, FRY, SST, ZSWIM5, ABCA5, GNAS, ITPRID2, BBS9, UBAC2, MRPS28, CDKL5, SEPTIN7, GPR75-ASB3, UCHL1, TASOR, TRANK1, RIN2, ZNF608, LINC02798, OPCML, CRH, TAFA1, NEO1, MRPS6, SCMH1, MON2, UNC80, ARID5B, CACNA1B, PNLDC1, UNC13C, KSR2, SLC16A7, NLGN4Y, IGFL4, OPHN1, SH3GL3, USF3, OAZ1, MOB4, ATP2B2, SPECC1, RICTOR, DYNC2I1, KIRREL3, USPL1, FGF13, SLC49A4, SLC7A5, GABBR1, MEF2C, PGAP1, IL1RAP, MACROD2, HSPA9, SRP19, DCAF5, CRACD, ATR, ELAPOR2, SYT14, SNX31, STXBP5L, GAPDH, PDE10A, PTPRN2, GNAL, NGLY1, DERA, HIBCH, VAPA, LRRC7, APPL2, ANKRD36C, BAZ2B, SCG2, LIMK2, PPFIA2, NEK11, ITSN2, GRIP1, GPBP1, IRAK1BP1, SYN3, SPIDR, GRIK1, ASAP1, UBE2D3, GLDN, CLK1, ANKRD13C, ZHX3, ST3GAL6, FERMT3, TMEM178B, RPAP2, ATP6V1C1, LRRC28, SPRED2, MCF2L, RABGAP1L, LRRIQ1, TOX2, ILRUN, KTN1, ABLIM2, ATP2C1, TLE5, RELCH, HSPE1, USP31, SENP1, RNF175, CRPPA, ARL6IP1, ANKMY1, TMC4, CDH18, ITGB3BP, NKTR, JAKMIP1, TMEFF2, SERINC5, C17orf67, DNAAF9, HSPH1, RPS6KA2, TMEM132B, NME7, PRELID2, TLN2, DNHD1, TNRC6A, PGK1, METTL6, SEC62, BID, GLMN, CCDC81, GPHRB, SYNPO2, HNRNPA2B1, SLCO3A1, ZFYVE16, CCT4, ADAMTSL3, SNX3, MORC4, NEB, SMYD3, TIMM23B, ZNF516, MYRIP, SUMF1, RALGPS1, POU2F2, AOPEP, ARHGEF26, UBE2E2, MYRFL, RPL41, CMIP, PXDN, SCLT1, TTC21B, AP2B1, HSP90AA1, CLU, CALM3, MIB1, FBXL7, PACS1, MAP2, PRDM2, DNAJA1, ST13, ZBTB20, ANKRD36, HUS1, TENT4B, KAZN, ICA1, PALM2AKAP2, NIPAL3, FUT8, CNTRL, TTLL5, NOP58, DYNC2H1, TRPC1, RASGRF2, TSPYL2, NR2C1, AHSA1, HSPB1, CMYA5, PTPN6, LPGAT1, NUCB1, ACOT7, BSCL2, RNF10, TARBP1, LUZP2, TASOR2, DGKI, L3MBTL3, G3BP1, KCTD8, KCNQ2, KIAA0319L, CHORDC1, COPA, CALD1, KCTD16, SEZ6L, VWA8, ABCA10, KCNH1, NUDT4, NTNG1, MIA3, TBC1D5, CERS6, POLR1C, HPSE2, BANP, MRTFB, DHX34, BABAM2, SLC8B1, ADCY2, REV3L, UBE2F, TCP1, DNAJB4, ADARB2, SPAG16, ZIM2, P4HA2, SLC4A5, PPP3R1, SMAD1, CANX, MORF4L2, RPL11, SORBS1, FTL, RBAK-RBAKDN, SSH2, FAF1, HSPA1B, TRIM26, PRKD2, CXCL14, FGF14, DNAJB1, RPLP1, CFAP221, SEPTIN6, MAPRE2, RYBP, REPS2, ELOVL5, ANKRD44, SERPINE2, SYCP2L, ERCC6L2, SRSF11, HSPD1, MCF2L2, BCAS3, METTL15, MYEF2, GLRA3, NTRK3, DHDH, SLC2A13, DOCK10, STPG4, CYLD, DLGAP1, STIP1, SCGB2B2, TET3, AHCTF1, ATXN1, NQO2, INTS7, MBNL1, SLC5A3, MIA2, FMR1, LMO7, SNAP23, TAFA2, SPATA7, GRM8, LY6H, SRCIN1, WNK2, TMEFF1, ARID1B, MTCH1, HMGB1, ZNF536, SREBF2, PATJ, ELOVL2, GABRG1, GAS7, CDK14, LRBA, SORT1, CADM1, DNAJB6, CCT5, MIF, KCNJ6, VSTM2A, SORCS1, HNRNPU, PRB2, TTC17, TRA2B, TSHZ3, MBOAT7, RESF1, CAST, AHNAK, SERINC1, ST6GALNAC3, CELF5, CNTNAP5, ATP1A3, RFX7, TMPRSS9, TOX, TTC39C, DCAF7, JAKMIP2, ESRRG, GCNA, FXYD6, TSPYL4, PTGES3, DENND2A, PLCG2, FXR1, MAP3K5, SEPTIN3, TAF15, NGRN, NAA50, CRYAB, SLC39A11, JAM3, NALCN, DYNLL1, KLHL32, KIAA0408, NPHP1, MYO1D, HSPA6, SCN3A, MTCL3, NKRF, NCOA2, TBPL1, IGSF9B, PIGL, HSP90AB1, ABTB3, ABHD18, OSBPL1A, ADD3, GARNL3, KIAA0825, TBC1D19, ZEB2, PTPRG, BICRAL, ZNF532, PLPPR5, CPLANE1, OXCT1, MAP7, TCF20, CAP2, HMGCLL1, HSPA8, CALY, LINC02210-CRHR1, AGBL4, FAM13C, POLR2J3, TMCC1, CLEC16A

Column: pnas.2300052120.sd03.xlsx-InhSV2CII-GeneId; pnas.2300052120.sd09.xlsx-Inh-SV2C_II-GeneId
Caption: Dataset S03 (XLSX)  Click here for additional data file
Genes (6): GRIK1, CA1, HSPH1, RPS6KA2, ARL4C, GARNL3
